Paper: PMC10902445
Gene lists read by software from the paper's tables and supplementary files (Rummagene). Names were converted to human gene symbols, whatever the organism studied; row order is not kept.

Column: fphar-15-1338929.nxml-TABLE_2-Immune_cell
Genes (41): CCR7 CCR8 CD1C CD2 CD3E CD68 CD79A CD8B CTLA4 GZMB HAVCR2 HLA-DPA1 HLA-DQB1 HLA-DRA IFNG IL10 IL13 IL17A IL21 IRF5 ITGAM ITGAX KIR2DL1 KIR2DL3 KIR2DS4 KIR3DL1 KIR3DL2 KIR3DL3 LAG3 MS4A4A NRP1 PTGS2 STAT1 STAT4 STAT5A STAT5B STAT6 STIM1 TGFB1 TNF VSIG4

Column: fphar-15-1338929.nxml-TABLE_4-Unnamed_0
Genes (16): ANTXR1 ARRB2 CD1B CLEC12A GINM1 IL27RA LRRTM1 LYPD1 LYZL2 NOG P2RX2 PLA2G10 PON2 SRPRB ST8SIA4 ZPBP2
